Gene lists read by software from the paper's tables and supplementary files (Rummagene). Names were converted to human gene symbols, whatever the organism studied; row order is not kept.

Genes (6): ATXN2, DDX3X, RPS3, SND1, UPF1, YTHDC1
Column: 12864_2022_Article_8405.nxml--RBPs
Caption: identified a total of six significant RBPs (P < 1e-04) including SND1, YTHDC1, DDX3X, ATXN**2**  RBPs whose binding sites were enriched for stQTLsSND1YTHDC1DDX3XATXN2RPS3UPF1

Genes (1685): A4GNT, AACS, AADAC, ABCA1, ABCA9, ABCB8, ABCB9, ABHD16A, ABLIM2, ABTB3, ACADL, ACADM, ACAN, ACCS, ACOT11, ACOT2, ACOXL, ACP6, ACSM1, ACTL6A, ACYP2, ADA2, ADAMTS17, ADAMTS6, ADAMTS9, ADCK5, ADCY1, ADCY4, ADGRE2, ADGRG1, ADGRG3, ADGRG5, ADH1A, ADH4, ADH6, ADK, ADPRM, ADSL, ADTRP, AFAP1, AFAP1L2, AFDN, AGA, AGPAT2, AGPAT5, AGT, AHCYL1, AHI1, AHSA1, AK9, AKAP1, AKR1B1, AKR1C1, AKR7A2, AKR7A3, ALDH4A1, ALKBH7, ALKBH8, ALOX12, AMDHD1, AMMECR1L, AMN, AMOTL2, ANAPC13, ANGEL1, ANKLE2, ANKMY1, ANKMY2, ANKRD13C, ANKRD37, ANKRD42, ANKRD52, ANKRD55, ANO9, AP1S1, AP2A1, AP3S1, AP5Z1, APBB1IP, APC2, APLP2, APMAP, APOBEC3B, APOBEC3D, APOD, APOL2, APPBP2, APTX, AQP4, ARC, AREG, ARF4, ARF5, ARG1, ARHGAP1, ARHGAP19, ARHGEF12, ARHGEF28, ARHGEF7, ARID1A, ARID2, ARL14EP, ARL15, ARL6IP5, ARPIN, ARPP19, ARV1, ARVCF, ASB1, ASB16, ASB2, ASF1A, ASH2L, ASIC2, ASNSD1, ASPDH, ASRGL1, ATF2, ATF4, ATF6B, ATF7IP2, ATG5, ATL3, ATP1A1, ATP1A2, ATP1B3, ATP23, ATP2A3, ATP2B2, ATP2C2, ATP5MC2, ATP5ME, ATP5MK, ATP5PD, ATP6V1H, ATP8B3, ATRIP, AXDND1, B2M, B3GLCT, B3GNT2, B4GALT3, BAIAP2L1, BAIAP3, BASP1, BCO2, BEAN1, BHLHE41, BICD1, BLVRA, BMP5, BMPR1A, BNC2, BORA, BPHL, BRD3, BRMS1L, BTBD2, BTN3A2, BTNL3, BZW2, C10orf67, C10orf88, C11orf16, C11orf24, C16orf95, C1QA, C1QBP, C1QC, C1QL3, C1QTNF12, C1QTNF7, C1QTNF9, C1RL, C1orf50, C20orf96, C2CD4C, C3orf38, C3orf52, C4orf33, C5orf22, C6orf89, C7orf25, C9orf43, C9orf78, CACFD1, CACNA1D, CACNA1S, CACNA2D1, CADM1, CADPS2, CALHM6, CALM2, CALY, CAND2, CAPN1, CAPN12, CAPN5, CAPN9, CAPNS1, CAPRIN2, CARD19, CARD9, CARHSP1, CARMIL1, CARS2, CASD1, CASP3, CASP8, CASQ1, CASS4, CAST, CAT, CATSPERB, CBLB, CBLN3, CBX7, CC2D1B, CC2D2B, CCDC107, CCDC13, CCDC137, CCDC15, CCDC190, CCDC38, CCDC40, CCDC57, CCDC66, CCDC88B, CCHCR1, CCL17, CCL19, CCM2, CCNE1, CCNG2, CCNY, CCNYL1, CCR3, CCT3, CCT6B, CCZ1B, CD27, CD276, CD300LB, CD34, CD36, CD5L, CD69, CD79B, CDH11, CDH4, CDHR5, CDKN2C, CDON, CDR2, CDS2, CEACAM21, CEACAM4, CEL, CELSR1, CEND1, CENPF, CENPP, CENPQ, CENPU, CENPW, CENPX, CEP131, CEP192, CEP57L1, CEP63, CFAP46, CFAP52, CFAP57, CFAP58, CFAP92, CFAP95, CFD, CGNL1, CHID1, CHIT1, CHL1, CHMP1A, CHN1, CHPF, CHPF2, CHST13, CHST9, CHSY3, CHUK, CIB1, CINP, CISD1, CKB, CLCN6, CLCNKB, CLDN14, CLDN7, CLEC12A, CLEC18A, CLEC1B, CLEC2L, CLEC4G, CLHC1, CLMN, CLPTM1L, CLTA, CMPK2, CMTM6, CNDP2, CNIH3, CNIH4, CNN1, CNN2, CNNM4, CNPY3, CNTF, CNTN3, CNTN4, CNTNAP2, COA1, COA7, COG4, COG5, COG7, COL21A1, COL8A2, COLEC10, COQ2, COX11, COX16, COX6C, CPB2, CPNE1, CPPED1, CPSF3, CPT2, CPVL, CPXM1, CR1, CRACD, CRB2, CRISPLD2, CRY1, CRYBG3, CRYL1, CRYZ, CRYZL1, CSF1, CSGALNACT2, CTDSPL2, CTIF, CTNNA1, CTNND2, CTRB1, CTSA, CTSE, CTSH, CUEDC1, CWF19L2, CXCL2, CXCL3, CYB5D2, CYB5R1, CYBRD1, CYFIP2, CYP11A1, CYP21A2, CYP2D6, CYP2F1, CYP4B1, CYP4V2, CYP4Z1, CYTH1, CYTH4, DAAM1, DAGLB, DAW1, DBF4B, DCAF8, DCAKD, DCC, DDHD2, DDR2, DDTL, DDX21, DDX43, DDX51, DECR2, DEDD2, DEFA3, DENND2A, DENND6B, DEPDC1B, DGCR6, DGKE, DGKQ, DGLUCY, DHCR24, DHRS4, DHRS7B, DHRS9, DHTKD1, DHX40, DHX57, DIDO1, DISC1, DISP2, DLGAP1, DMGDH, DMTN, DNAAF3, DNAAF9, DNAI2, DNAJB2, DNAJB6, DNAJC14, DNAJC15, DNAJC5, DNASE1L3, DNASE2B, DNHD1, DNMT1, DOCK1, DOCK3, DOCK6, DOCK9, DOK7, DONSON, DOT1L, DPAGT1, DPP7, DPY19L1, DPYSL4, DR1, DRC3, DRC7, DRC8, DRG1, DRICH1, DTHD1, DTX3L, DUOXA1, DYDC2, DYNC2H1, DYNLT2B, ECD, ECE1, ECI2, EFCAB6, EFHC1, EFR3A, EGF, EGLN1, EHBP1L1, EIF1AD, EIF1B, EIF2B5, EIF2S3B, EIF3A, ELAVL1, ELF5, ELK4, ELP1, EMC2, EML4, ENDOD1, ENGASE, ENOX1, ENPEP, ENTPD3, EOGT, EP300, EPB41L1, EPB41L3, EPB41L4A, EPHA7, EPHX3, EPRS1, EPS8L2, EPX, ERAP1, ERAP2, ERBB4, ERC1, ERGIC3, ERO1B, ESRRG, ETS2, ETV1, ETV4, EVA1B, EVI5, EVI5L, EXOC1, EXOC2, EXOSC8, EXOSC9, EXT2, EYA1, EZR, F13A1, FABP5, FADS2, FADS3, FAIM2, FAM110A, FAM120B, FAM131A, FAM149A, FAM171A1, FAM174B, FAM222A, FAM228A, FAM234B, FAM241A, FAM53A, FAM81A, FAR1, FAXC, FBLN2, FBP1, FBXL14, FBXO10, FBXO16, FBXO32, FBXO4, FBXO7, FBXO9, FBXW8, FCGR1A, FCN1, FGF20, FIGN, FIGNL1, FITM1, FLG, FLI1, FLYWCH1, FN3KRP, FOXJ2, FOXK1, FOXM1, FOXP1, FOXRED1, FOXRED2, FPR1, FREM2, FRMD4B, FRMD6, FSD2, FUT2, FUT6, FXR2, GABARAPL1, GABRP, GADD45GIP1, GAK, GAL3ST4, GALM, GALNS, GALNT16, GASK1A, GATA2, GATM, GBP3, GCOM1, GCSH, GEM, GET1, GGH, GGT1, GIMAP8, GIPC1, GLB1L, GLDN, GLP1R, GLRX, GLRX5, GLT1D1, GMPR2, GNA12, GNAQ, GNB1L, GNLY, GOLGA5, GOLGA8A, GOSR2, GPA33, GPANK1, GPATCH1, GPATCH2L, GPATCH4, GPC1, GPC5, GPC6, GPD1L, GPR108, GPRC5A, GPX7, GRAMD1C, GRIK1, GRIK4, GRIN1, GRIN2C, GRIN3B, GRK5, GRK7, GRM4, GRM7, GRSF1, GSDMD, GSS, GSTA1, GSTT2, GSTT2B, GTF2A1L, GTF2E2, GTF2H2C, GTF3C3, GUK1, GZMM, HACD1, HAGH, HAUS1, HBEGF, HCK, HDAC3, HDHD5, HEATR5A, HEATR5B, HEBP1, HENMT1, HEPHL1, HEXD, HHLA2, HID1, HIP1, HIPK4, HIVEP3, HLA-B, HLA-C, HLA-DOA, HLA-DOB, HLA-DPB1, HLA-DQA1, HLA-DQA2, HLA-DQB1, HLA-DQB2, HLA-DRB1, HLA-DRB5, HLA-E, HLA-G, HMGN1, HMGN2, HNF1A, HNRNPUL1, HOMER2, HOXD3, HPGDS, HPR, HS3ST3A1, HSBP1, HSBP1L1, HSD17B13, HSF2BP, HSPA12A, HSPD1, HTATIP2, HTR4, HTT, IAH1, ID4, IFI27L2, IFITM2, IFITM5, IFNGR1, IFRD1, IFT122, IFT38, IFT46, IFT52, IFT88, IL10RA, IL17RA, IL4R, ILF2, IMPDH1, ING5, INHBB, INKA1, INPP1, INPP5B, INPP5K, INTS12, IQUB, IRAK1BP1, IRAK4, IREB2, ISG15, ISG20L2, ISYNA1, ITGA10, ITGA2, ITGA9, ITGB3, ITIH5, ITLN2, ITM2C, JADE1, JMJD7, JPT2, KANK1, KANK3, KANSL1, KAT7, KCNE2, KCNH6, KCNJ8, KCNK12, KCNK15, KCNK5, KCNN3, KCNRG, KCTD21, KCTD8, KDM4D, KDM7A, KHDRBS2, KIAA0319, KIAA1549, KIAA1671, KIF12, KIF16B, KIF1A, KIF25, KIF5C, KIF6, KIFC2, KIR3DL1, KIRREL1, KLF11, KLF2, KLHDC4, KLHL17, KLHL21, KLHL24, KLHL29, KLHL30, KLHL5, KLKB1, KNSTRN, KRABD1, L3HYPDH, L3MBTL4, LACC1, LAIR2, LAMA5, LAMTOR1, LARP1, LARS1, LBH, LCN2, LCP2, LDAH, LDB2, LDHA, LDHD, LENG8, LEPROTL1, LGALS2, LGI4, LGMN, LGSN, LHCGR, LHX4, LIAT1, LILRA1, LILRA2, LILRA6, LILRB3, LILRB5, LIMA1, LIMD1, LIPE, LIX1, LLGL1, LLGL2, LMAN2L, LMF1, LMNB1, LOC441239, LONRF1, LOX, LPCAT1, LPIN1, LPP, LRFN2, LRMDA, LRP12, LRPAP1, LRRC18, LRRC27, LRRC32, LRRC57, LRRCC1, LRWD1, LSG1, LSM7, LSS, LTBP2, LVRN, LY96, LYL1, LYPD5, LYRM4, LYSMD2, LYSMD4, MAEA, MAF1, MAG, MAN1A1, MAP1LC3C, MAP2K1, MAP3K21, MAPK11, MAPK13, MARCHF6, MARCHF8, MAT1A, MB21D2, MCC, MCF2L, MCM8, MCRIP2, MCUR1, ME1, MEAK7, MED15, MED16, MEPE, METTL27, METTL2B, METTL4, METTL5, METTL6, MFAP1, MFNG, MFSD2B, MGAM, MGME1, MGMT, MGRN1, MIA3, MICB, MIIP, MIPOL1, MKNK1, MLX, MMAB, MMS22L, MND1, MNDA, MNS1, MOCOS, MORN4, MPC1, MPHOSPH6, MROH6, MRPL14, MRPL17, MRPL19, MRPL27, MRPL39, MRPL43, MRPL51, MRPS10, MRPS33, MRPS34, MRPS9, MSH3, MSH4, MSLN, MSR1, MSRB1, MTA3, MTERF3, MTG1, MTHFD2, MTMR10, MTMR6, MTO1, MTOR, MTREX, MTRR, MUC1, MUC20, MUC4, MVB12B, MVD, MVK, MX2, MXRA7, MYBL2, MYLK4, MYO1E, MYOCD, MYOM2, MYPOP, NAAA, NAGLU, NAPB, NAPG, NAPRT, NAXE, NCALD, NCBP3, NCF1, NCF4, NCK2, NCKAP5L, NCMAP, NCOA2, NCOA5, NDRG3, NDRG4, NDUFAF8, NEGR1, NEK1, NELFB, NES, NFKBIA, NGEF, NGF, NHERF1, NHLH1, NIM1K, NINJ2, NKAIN4, NLGN2, NLRP1, NLRP7, NME3, NME7, NMUR1, NOM1, NOMO1, NOP56, NOS2, NOVA2, NPAS3, NPHP3, NPHP4, NPIPA1, NPM2, NPR1, NQO2, NRAP, NRM, NSA2, NSUN4, NSUN6, NT5C3B, NTAQ1, NTRK1, NTSR1, NUDC, NUDT12, NUDT14, NUDT2, NUDT4, NUDT5, NUMA1, NUP210L, NUP214, NUP42, OAS1, OBI1, OBSL1, OCLN, ODAD1, ODAD2, ODC1, ODF2L, OLFM4, OPTN, ORC2, ORM1, ORM2, OSBPL5, OSBPL6, OSGEP, OSTC, OXLD1, OXR1, P2RX7, P3H1, P3H2, PACRG, PAFAH1B3, PALS2, PAPPA2, PAPSS1, PAQR8, PARP11, PARP15, PARP4, PARVG, PAX8, PBX3, PCED1A, PCGF3, PCNX2, PCSK2, PCYT2, PDE4A, PDE6B, PDGFA, PDGFC, PDIA4, PDLIM2, PDXDC1, PEBP1, PEF1, PEPD, PET100, PEX10, PF4, PFAS, PFKFB4, PGAP3, PGS1, PHACTR3, PHC3, PHF1, PHLDA1, PHLDA2, PHYH, PI16, PIEZO2, PIK3IP1, PIK3R4, PILRA, PIP5K1A, PIWIL2, PIWIL4, PKD1, PKP1, PKP3, PLA2G6, PLA2G7, PLAAT4, PLCH1, PLD4, PLEKHG6, PLEKHG7, PLEKHN1, PLEKHO2, PLEKHS1, PLGRKT, PLOD1, PM20D2, PMFBP1, PMM2, PNPLA8, POC1B, POFUT3, POGK, POGLUT3, POGZ, POLR1G, POLR1H, POLR2A, POLR2D, POLR2I, POLR2L, POLR3H, POLR3K, POMZP3, POU5F1, PPBP, PPFIA4, PPFIBP2, PPIE, PPIL3, PPM1M, PPP1R12C, PPP1R13B, PPP1R1C, PPP2R1B, PPP2R2A, PPP2R5C, PPP5C, PPP6C, PRDM10, PRDM11, PRELID3A, PRF1, PRIMPOL, PRKAB1, PRKAG2, PRKCB, PRKCI, PRMT2IP, PROZ, PRRC2A, PRSS57, PRTG, PRUNE2, PRXL2A, PSD3, PSMA1, PSMC3, PSMD4, PSMG1, PSORS1C2, PSPN, PTBP1, PTCHD4, PTCRA, PTER, PTGER1, PTGES, PTGR2, PTMS, PTPN13, PTPN6, PTPRT, PURG, PWP1, PWP2, PWWP2B, PXT1, PYCR3, PYGB, PYGO1, PYROXD2, QRSL1, QTRT2, R3HCC1L, R3HDM4, RAB11FIP3, RAB14, RAB15, RAB1B, RAB25, RAB28, RAB29, RAB3C, RAB5A, RAB5C, RAB7A, RABEP1, RAD21, RAD50, RAET1G, RALGAPA1, RAP2A, RASA4B, RASAL2, RASD1, RASGRP3, RASSF9, RB1CC1, RBM11, RBM19, RBM26, RBM33, RBM39, RBMS3, RCCD1, RDH13, RECQL, REG1A, REL, RETREG2, RETREG3, RETSAT, RFESD, RFXANK, RGL1, RGL3, RGS16, RGS19, RGS6, RHBDL1, RIMS3, RIN2, RIN3, RNASEL, RNF114, RNF13, RNF144B, RNF166, RNF182, RNF32, RNF44, RNF5, ROBO2, ROM1, RORA, RP9, RPA1, RPAP1, RPAP2, RPH3AL, RPL17, RPL24, RPL26L1, RPL28, RPL36AL, RPLP2, RPP30, RPS12, RPS18, RPS23, RPS6KA2, RRP15, RRP7A, RSPH1, RSRP1, RTN4RL1, RUFY3, RWDD4, RXRG, RYR1, RYR3, S100A1, SAAL1, SALL4, SAMD3, SAMD4B, SAP30, SAR1A, SARDH, SAXO1, SAXO6, SBSPON, SCAF4, SCAND1, SCAPER, SCARF1, SCARF2, SCMH1, SCN8A, SCO1, SCRN2, SCRN3, SCT, SDE2, SDF2, SEC14L4, SEC22A, SEC23IP, SEL1L, SELENOT, SEMA5A, SENP5, SERAC1, SERGEF, SERPINB6, SERPINF1, SERPINF2, SERTAD3, SERTAD4, SETD9, SEZ6, SEZ6L, SFTA2, SFTPA1, SFTPD, SGCD, SGCG, SGTA, SH2D1B, SH2D4B, SHC2, SHC3, SHISA3, SHMT1, SHTN1, SIAE, SIAH1, SIGLEC10, SIGLEC12, SIGLEC6, SIGMAR1, SIMC1, SIPA1L1, SIRAL2, SKIC2, SLAMF1, SLC10A4, SLC12A8, SLC15A4, SLC16A14, SLC19A1, SLC20A2, SLC22A16, SLC24A4, SLC25A1, SLC26A1, SLC26A4, SLC2A14, SLC2A8, SLC33A1, SLC33A2, SLC34A3, SLC35D1, SLC35D4, SLC35F5, SLC35H1, SLC36A1, SLC37A1, SLC37A3, SLC38A11, SLC39A10, SLC39A13, SLC40A1, SLC41A3, SLC44A3, SLC46A3, SLC4A1, SLC4A10, SLC4A4, SLC4A9, SLC51A, SLC52A3, SLC5A10, SLC5A2, SLC5A5, SLC5A9, SLC60A2, SLC67A1, SLC6A3, SLCO1A2, SLCO1C1, SLFN11, SLFN12, SLFN12L, SLIT3, SLU7, SLX9, SMARCAL1, SMC6, SMDT1, SMG1, SMIM19, SMNDC1, SMPD1, SMPD3, SMU1, SMUG1, SNAP25, SNAP29, SNIP1, SNN, SNRNP48, SNRPF, SNX16, SNX25, SORCS1, SORCS2, SORD, SOX10, SPACDR, SPAG5, SPAG7, SPAST, SPATA13, SPATA20, SPATA33, SPATC1L, SPC25, SPEG, SPG21, SPHK1, SPIN1, SPMIP2, SPMIP6, SPMIP8, SPNS2, SPON2, SPOUT1, SPPL2A, SPSB2, SPTBN1, SPTBN4, SPTBN5, SPTLC3, SPTSSA, SQLE, SRD5A1, SRD5A3, SREBF1, SRGAP3, SRSF1, SSC5D, SSH3, SSRP1, SSUH2, ST18, ST6GALNAC5, STAB2, STAM, STBD1, STMN3, STON2, STRN4, STUB1, STUM, STX2, STYK1, STYXL1, SUCLA2, SULT1A2, SURF1, SUSD3, SVBP, SYT3, SYTL2, TAB1, TAF10, TAFA5, TAL1, TAP1, TAPBPL, TAPT1, TARBP1, TBC1D1, TBC1D8, TBPL1, TCF25, TCF7, TCN2, TCTN1, TCTN2, TDRD10, TDRKH, TECR, TEX2, TEX261, TEX264, TEX30, TFCP2L1, TG, TGM1, THEM6, THUMPD2, TIAM2, TICAM2, TIMP2, TIMP4, TIPE3, TJP2, TLE5, TM4SF19, TM9SF2, TMA7, TMC4, TMED2, TMEFF2, TMEM102, TMEM131L, TMEM132D, TMEM138, TMEM141, TMEM150B, TMEM176A, TMEM176B, TMEM183A, TMEM252, TMEM273, TMEM38A, TMEM41A, TMEM50B, TMEM61, TMEM86A, TMEM8B, TMEM97, TMF1, TMOD4, TMPRSS13, TMTC2, TMX2, TNFRSF10D, TNIK, TNIP3, TNK2, TNNI2, TONSL, TOP1MT, TOP2A, TOPBP1, TP53BP2, TPD52L2, TPO, TPP2, TPRN, TPSAB1, TPSD1, TPSG1, TRA2A, TRABD, TRAP1, TRAPPC2L, TREML4, TRERF1, TRIM10, TRIM47, TRIM56, TRIM65, TRIOBP, TRIP13, TRIP4, TRIT1, TRMO, TRMT44, TRMT61B, TRPC1, TRPC4AP, TRPM5, TRPM6, TSEN2, TSFM, TSHR, TSN, TSPAN11, TSPAN12, TSPAN15, TSPO, TSR1, TTC12, TTC38, TTC4, TTL, TTLL1, TTLL7, TTYH1, TTYH2, TUBA1A, TUBGCP4, TUBGCP6, TUFM, TULP1, TVP23B, TWIST1, TWSG1, TYK2, TYMS, TYROBP, TYRP1, U2AF1L4, UBE2G1, UBE2M, UBE2S, UBE3B, UBL7, UBP1, UFM1, UGGT1, ULK3, ULK4, UMODL1, UNC5A, UPK3BL1, UPP1, UQCC1, USP22, USP44, UVRAG, VAMP5, VAMP8, VANGL2, VASH1, VAT1L, VDR, VEGFB, VEZT, VIPR2, VIRMA, VIT, VPS33A, VPS36, VPS39, WARS1, WASF3, WASHC4, WBP4, WDPCP, WDR11, WDR18, WDR25, WDR45B, WDR81, WDR93, WDSUB1, WFS1, WHRN, WNT2B, WNT3A, WRAP73, WRN, WRNIP1, WSCD2, WWC1, XAB2, XKR9, XPO5, XRN1, YDJC, YEATS2, YIF1A, YJU2, YWHAG, YWHAH, YWHAQ, YY1, ZBED8L, ZBTB18, ZBTB25, ZBTB40, ZBTB7A, ZC3H18, ZC3H3, ZC3HC1, ZCCHC4, ZDBF2, ZDHHC11, ZDHHC12, ZDHHC16, ZDHHC21, ZDHHC4, ZFAND6, ZFP1, ZFP69, ZFPM1, ZFYVE16, ZKSCAN3, ZMYM5, ZNF132, ZNF177, ZNF180, ZNF211, ZNF219, ZNF236, ZNF250, ZNF253, ZNF276, ZNF281, ZNF302, ZNF304, ZNF341, ZNF354B, ZNF354C, ZNF385D, ZNF391, ZNF395, ZNF423, ZNF436, ZNF441, ZNF460, ZNF468, ZNF491, ZNF532, ZNF575, ZNF606, ZNF611, ZNF649, ZNF671, ZNF676, ZNF747, ZNF763, ZNF79, ZNF808, ZNF83, ZNF85, ZNF860, ZNF880, ZNF90, ZNF93, ZP3, ZSCAN29, ZSCAN5A, ZYG11B
Column: 12864_2022_8405_MOESM6_ESM.xlsx-Table_S10-Table_S10_Sex-specific_stQTLs_identified_using_sex_stratification_analysis
Caption: can only be performed in the corresponding sex. Therefore, we focused our analysis on 13,11**6**  Additional file 6. Contains additional tables (Table S10 and S11) related to Sex-specific stQTLs identified using stratification analysis and Sex-SNP interaction terms, respectively

Genes (1690): A4GNT, AACS, AADAC, ABCA1, ABCA9, ABCB8, ABCB9, ABHD16A, ABLIM2, ABTB3, ACADL, ACADM, ACAN, ACCS, ACOT11, ACOT2, ACOXL, ACP6, ACSM1, ACTL6A, ACYP2, ADA2, ADAMTS17, ADAMTS6, ADAMTS9, ADCK5, ADCY1, ADCY4, ADGRE2, ADGRG1, ADGRG3, ADGRG5, ADH1A, ADH4, ADH6, ADK, ADPRM, ADSL, ADTRP, AFAP1, AFAP1L2, AFDN, AGA, AGAP4, AGPAT2, AGPAT5, AGT, AHCYL1, AHI1, AHSA1, AK9, AKAP1, AKR1B1, AKR1C1, AKR7A2, AKR7A3, ALDH4A1, ALKBH7, ALKBH8, ALOX12, AMDHD1, AMMECR1L, AMN, AMOTL2, ANAPC13, ANGEL1, ANKLE2, ANKMY1, ANKMY2, ANKRD13C, ANKRD37, ANKRD42, ANKRD52, ANKRD55, ANO9, AP1S1, AP2A1, AP3S1, AP5Z1, APBB1IP, APC2, APLP2, APMAP, APOBEC3B, APOBEC3D, APOD, APOL2, APPBP2, APTX, AQP4, ARC, AREG, ARF4, ARF5, ARG1, ARHGAP1, ARHGAP19, ARHGEF12, ARHGEF28, ARHGEF7, ARID1A, ARID2, ARL14EP, ARL15, ARL6IP5, ARPP19, ARV1, ARVCF, ASB1, ASB16, ASB2, ASF1A, ASH2L, ASIC2, ASNSD1, ASPDH, ASRGL1, ATF2, ATF4, ATF6B, ATF7IP2, ATG5, ATL3, ATP1A1, ATP1A2, ATP1B3, ATP23, ATP2A3, ATP2B2, ATP2C2, ATP5MC2, ATP5ME, ATP5MK, ATP5PD, ATP6V1H, ATP8B3, ATRIP, AXDND1, B2M, B3GLCT, B3GNT2, B4GALT3, BAIAP2L1, BAIAP3, BASP1, BCO2, BEAN1, BHLHE41, BICD1, BLVRA, BMP5, BMPR1A, BNC2, BORA, BPHL, BRD3, BRMS1L, BTBD2, BTN3A2, BTNL3, BZW2, C10orf67, C10orf88, C11orf16, C11orf24, C16orf95, C1QA, C1QBP, C1QC, C1QL3, C1QTNF12, C1QTNF7, C1QTNF9, C1RL, C1orf50, C20orf96, C2CD4C, C3orf38, C3orf52, C4orf33, C5orf22, C6orf89, C7orf25, C9orf43, C9orf78, CACFD1, CACNA1D, CACNA1S, CACNA2D1, CADM1, CADPS2, CALHM6, CALM2, CALY, CAND2, CAPN1, CAPN12, CAPN5, CAPN9, CAPNS1, CAPRIN2, CARD19, CARD9, CARHSP1, CARMIL1, CARS2, CASD1, CASP3, CASP8, CASQ1, CASS4, CAST, CAT, CATSPERB, CBLB, CBLN3, CBX7, CC2D1B, CC2D2B, CCDC107, CCDC13, CCDC137, CCDC15, CCDC190, CCDC38, CCDC40, CCDC57, CCDC66, CCDC88B, CCHCR1, CCL17, CCL19, CCM2, CCNE1, CCNG2, CCNY, CCNYL1, CCR3, CCT3, CCT6B, CCZ1B, CD27, CD276, CD300LB, CD34, CD36, CD5L, CD69, CD79B, CDH11, CDH4, CDHR5, CDKN2C, CDON, CDR2, CDS2, CEACAM21, CEACAM4, CEL, CELSR1, CEND1, CENPF, CENPP, CENPQ, CENPU, CENPW, CEP192, CEP57L1, CEP63, CFAP46, CFAP52, CFAP57, CFAP58, CFAP92, CFAP95, CFD, CGNL1, CHID1, CHIT1, CHL1, CHMP1A, CHN1, CHPF, CHPF2, CHST13, CHST9, CHSY3, CHUK, CIB1, CINP, CISD1, CKB, CLCN6, CLCNKB, CLDN14, CLDN7, CLEC12A, CLEC18A, CLEC1B, CLEC2L, CLEC4G, CLHC1, CLMN, CLPTM1L, CLTA, CMPK2, CMTM6, CNDP2, CNIH3, CNIH4, CNN1, CNN2, CNNM4, CNPY3, CNTF, CNTN3, CNTN4, CNTNAP2, COA1, COA7, COG4, COG5, COG7, COL21A1, COL8A2, COLEC10, COQ2, COX11, COX16, COX6C, CPB2, CPNE1, CPPED1, CPSF3, CPT2, CPVL, CPXM1, CR1, CRACD, CRB2, CRISPLD2, CRY1, CRYBG3, CRYL1, CRYZ, CRYZL1, CSF1, CSGALNACT2, CTDSPL2, CTIF, CTNNA1, CTNND2, CTRB1, CTSA, CTSE, CTSH, CUEDC1, CWF19L2, CXCL2, CXCL3, CYB5D2, CYB5R1, CYBRD1, CYFIP2, CYP11A1, CYP21A2, CYP2D6, CYP2F1, CYP4B1, CYP4V2, CYP4Z1, CYTH1, CYTH4, DAAM1, DAGLB, DAW1, DBF4B, DCAF8, DCAKD, DCC, DDHD2, DDR2, DDTL, DDX21, DDX43, DDX51, DECR2, DEDD2, DEFA3, DENND2A, DENND6B, DEPDC1B, DGCR6, DGKE, DGKQ, DGLUCY, DHCR24, DHRS4, DHRS7B, DHRS9, DHTKD1, DHX40, DHX57, DIDO1, DISC1, DISP2, DLGAP1, DMGDH, DMTN, DNAAF3, DNAAF9, DNAI2, DNAJB2, DNAJB6, DNAJC14, DNAJC15, DNAJC5, DNASE1L3, DNASE2B, DNHD1, DNMT1, DOCK1, DOCK3, DOCK6, DOCK9, DOK7, DONSON, DOT1L, DPAGT1, DPP7, DPY19L1, DPYSL4, DR1, DRC3, DRC7, DRC8, DRG1, DRICH1, DTHD1, DTX3L, DUOXA1, DYDC2, DYNC2H1, DYNLT2B, ECD, ECE1, ECI2, EFCAB6, EFHC1, EFR3A, EGF, EGLN1, EHBP1L1, EIF1AD, EIF1B, EIF2B5, EIF2S3B, EIF3A, ELAVL1, ELF5, ELK4, ELP1, EMC2, EML4, ENDOD1, ENGASE, ENOX1, ENPEP, ENTPD3, EOGT, EP300, EPB41L1, EPB41L3, EPB41L4A, EPHA7, EPHX3, EPRS1, EPS8L2, EPX, ERAP1, ERAP2, ERBB4, ERC1, ERGIC3, ERO1B, ESRRG, ETS2, ETV1, ETV4, EVA1B, EVI5, EVI5L, EXOC1, EXOC2, EXOSC8, EXOSC9, EXT2, EYA1, EZR, F13A1, FABP5, FADS2, FADS3, FAIM2, FAM110A, FAM120B, FAM131A, FAM149A, FAM171A1, FAM174B, FAM222A, FAM228A, FAM234B, FAM241A, FAM47E-STBD1, FAM53A, FAM81A, FAR1, FAXC, FBLN2, FBP1, FBXL14, FBXO10, FBXO16, FBXO32, FBXO4, FBXO7, FBXO9, FBXW8, FCGR1A, FCN1, FGF20, FIGN, FIGNL1, FITM1, FLG, FLI1, FLYWCH1, FN3KRP, FOXJ2, FOXK1, FOXM1, FOXP1, FOXRED1, FOXRED2, FPR1, FREM2, FRMD4B, FRMD6, FSD2, FUT2, FUT6, FXR2, GABARAPL1, GABRP, GADD45GIP1, GAK, GAL3ST4, GALM, GALNS, GALNT16, GASK1A, GATA2, GATM, GBP3, GCOM1, GCSH, GEM, GET1, GGH, GGNBP2, GGT1, GIMAP8, GIPC1, GLB1L, GLDN, GLP1R, GLRX, GLRX5, GLT1D1, GMPR2, GNA12, GNAQ, GNB1L, GNLY, GOLGA5, GOLGA8A, GOSR2, GPA33, GPANK1, GPATCH1, GPATCH2L, GPATCH4, GPC1, GPC5, GPC6, GPD1L, GPR108, GPRC5A, GPX7, GRAMD1C, GRIK1, GRIK4, GRIN1, GRIN2C, GRIN3B, GRK5, GRK7, GRM4, GRM7, GRSF1, GSDMD, GSS, GSTA1, GSTT2, GSTT2B, GTF2A1L, GTF2E2, GTF2H2C, GTF3C3, GUK1, GZMM, HACD1, HAGH, HAUS1, HBEGF, HCK, HDAC3, HDHD5, HEATR5A, HEATR5B, HEBP1, HENMT1, HEPHL1, HEXD, HHLA2, HID1, HIP1, HIPK4, HIVEP3, HLA-B, HLA-C, HLA-DOA, HLA-DOB, HLA-DPB1, HLA-DQA1, HLA-DQA2, HLA-DQB1, HLA-DQB2, HLA-DRB1, HLA-DRB5, HLA-E, HLA-G, HMGN1, HMGN2, HNF1A, HNRNPUL1, HOMER2, HOXD3, HPGDS, HPR, HS3ST3A1, HSBP1, HSBP1L1, HSD17B13, HSF2BP, HSPA12A, HSPD1, HTATIP2, HTR4, HTT, IAH1, ID4, IFI27L2, IFITM2, IFITM5, IFNGR1, IFRD1, IFT122, IFT38, IFT46, IFT52, IFT88, IL10RA, IL17RA, IL4R, ILF2, IMPDH1, ING5, INHBB, INKA1, INPP1, INPP5B, INPP5K, INTS12, IQUB, IRAK1BP1, IRAK4, IREB2, ISG15, ISG20L2, ISYNA1, ITGA10, ITGA2, ITGA9, ITGB3, ITIH5, ITLN2, ITM2C, JADE1, JMJD7, KANK1, KANK3, KANSL1, KAT7, KCNE2, KCNH6, KCNJ8, KCNK12, KCNK15, KCNK5, KCNN3, KCNRG, KCTD21, KCTD8, KDM4D, KDM7A, KHDRBS2, KIAA0319, KIAA1549, KIAA1671, KIF12, KIF16B, KIF1A, KIF25, KIF5C, KIF6, KIFC2, KIR3DL1, KIRREL1, KLF11, KLF2, KLHDC4, KLHL17, KLHL21, KLHL23, KLHL24, KLHL29, KLHL30, KLHL5, KLKB1, KNSTRN, KRABD1, L3HYPDH, L3MBTL4, LACC1, LAIR2, LAMA5, LAMTOR1, LARP1, LARS1, LBH, LCN2, LCP2, LDAH, LDB2, LDHA, LDHD, LENG8, LEPROTL1, LGALS2, LGI4, LGMN, LGSN, LHCGR, LHX4, LIAT1, LILRA1, LILRA2, LILRA6, LILRB3, LILRB5, LIMA1, LIMD1, LIPE, LIX1, LLGL1, LLGL2, LMAN2L, LMF1, LMNB1, LONRF1, LOX, LPCAT1, LPIN1, LPP, LRFN2, LRMDA, LRP12, LRPAP1, LRRC18, LRRC27, LRRC32, LRRC57, LRRCC1, LRWD1, LSG1, LSM7, LSS, LTBP2, LVRN, LY96, LYL1, LYPD5, LYRM4, LYSMD2, LYSMD4, MAEA, MAF1, MAG, MAN1A1, MAP1LC3C, MAP2K1, MAP3K21, MAPK11, MAPK13, MAT1A, MB21D2, MCC, MCF2L, MCM8, MCRIP2, MCUR1, ME1, MEAK7, MED15, MED16, MEPE, METTL27, METTL2B, METTL4, METTL5, METTL6, MFAP1, MFNG, MFSD2B, MGAM, MGME1, MGMT, MGRN1, MIA3, MICB, MIIP, MIPOL1, MKNK1, MLX, MMAB, MMS22L, MND1, MNDA, MNS1, MOCOS, MORN4, MPC1, MPHOSPH6, MRC1, MROH6, MRPL14, MRPL17, MRPL19, MRPL27, MRPL39, MRPL43, MRPL51, MRPS10, MRPS33, MRPS34, MRPS9, MSH3, MSH4, MSLN, MSR1, MSRB1, MTA3, MTERF3, MTG1, MTHFD2, MTMR10, MTMR6, MTO1, MTOR, MTREX, MTRR, MUC1, MUC20, MUC4, MVB12B, MVD, MVK, MX2, MXRA7, MYBL2, MYLK4, MYO1E, MYOCD, MYOM2, MYPOP, NAAA, NAGLU, NAPB, NAPG, NAPRT, NAXE, NCALD, NCBP3, NCF1, NCF4, NCK2, NCKAP5L, NCMAP, NCOA2, NCOA5, NDRG3, NDRG4, NDUFAF8, NEGR1, NEK1, NELFB, NES, NFKBIA, NGEF, NGF, NHERF1, NHLH1, NIM1K, NINJ2, NKAIN4, NLGN2, NLRP1, NLRP7, NME3, NME7, NMUR1, NOL12, NOM1, NOMO1, NOP56, NOS2, NOVA2, NPAS3, NPHP3, NPHP4, NPIPA1, NPM2, NPR1, NQO2, NRAP, NRM, NSA2, NSUN4, NSUN6, NT5C3B, NTAQ1, NTRK1, NTSR1, NUDC, NUDT12, NUDT14, NUDT2, NUDT4, NUDT5, NUMA1, NUP210L, NUP214, NUP42, OAS1, OBI1, OBSL1, OCLN, ODAD1, ODAD2, ODC1, ODF2L, OLFM4, OPTN, ORC2, ORM1, ORM2, OSBPL5, OSBPL6, OSGEP, OSTC, OXLD1, OXR1, P2RX7, P3H1, P3H2, PACRG, PAFAH1B3, PAK6, PALM2AKAP2, PAPPA2, PAPSS1, PAQR8, PARP11, PARP15, PARP4, PARVG, PAX8, PBX3, PCED1A, PCGF3, PCNX2, PCSK2, PCYT2, PDE4A, PDE6B, PDGFA, PDGFC, PDIA4, PDLIM2, PDXDC1, PEBP1, PEF1, PEPD, PET100, PEX10, PF4, PFAS, PFKFB4, PGAP3, PGS1, PHACTR3, PHC3, PHF1, PHLDA1, PHLDA2, PHYH, PI16, PIEZO2, PIK3IP1, PIK3R4, PILRA, PIP4K2B, PIP5K1A, PIWIL2, PIWIL4, PKD1, PKP1, PKP3, PLA2G6, PLA2G7, PLAAT4, PLCH1, PLD4, PLEKHG6, PLEKHG7, PLEKHN1, PLEKHO2, PLEKHS1, PLGRKT, PLOD1, PM20D2, PMFBP1, PMM2, PNPLA8, POC1B, POFUT3, POGK, POGLUT3, POGZ, POLR1G, POLR1H, POLR2A, POLR2D, POLR2I, POLR2L, POLR3H, POLR3K, POMZP3, POU5F1, PPBP, PPFIA4, PPFIBP2, PPIE, PPIL3, PPM1M, PPP1R12C, PPP1R13B, PPP1R1C, PPP2R1B, PPP2R2A, PPP2R5C, PPP5C, PPP6C, PRDM10, PRDM11, PRELID3A, PRF1, PRIMPOL, PRKAB1, PRKAG2, PRKCB, PRKCI, PRMT2IP, PROZ, PRRC2A, PRSS57, PRTG, PRUNE2, PRXL2A, PSD3, PSMA1, PSMC3, PSMD4, PSMG1, PSORS1C2, PSPN, PTBP1, PTCHD4, PTCRA, PTER, PTGER1, PTGES, PTGR2, PTMS, PTPN13, PTPN6, PTPRT, PURG, PWP1, PWP2, PWWP2B, PXT1, PYCR3, PYGB, PYGO1, PYROXD2, QRSL1, QTRT2, R3HCC1L, R3HDM4, RAB11FIP3, RAB14, RAB15, RAB1B, RAB25, RAB28, RAB29, RAB3C, RAB5A, RAB5C, RAB7A, RABEP1, RAD21, RAD50, RAET1G, RALGAPA1, RAP2A, RASA4B, RASAL2, RASD1, RASGRP3, RASSF9, RB1CC1, RBM11, RBM19, RBM26, RBM33, RBM39, RBMS3, RCCD1, RDH13, RECQL, REG1A, REL, RETREG2, RETREG3, RETSAT, RFESD, RFXANK, RGL1, RGL3, RGS16, RGS19, RGS6, RHBDL1, RIMS3, RIN2, RIN3, RNASEL, RNF114, RNF13, RNF144B, RNF166, RNF182, RNF32, RNF44, RNF5, ROBO2, ROM1, RORA, RP9, RPA1, RPAP1, RPAP2, RPH3AL, RPL17, RPL24, RPL26L1, RPL28, RPL36AL, RPLP2, RPP30, RPS12, RPS18, RPS23, RPS6KA2, RRP15, RRP7A, RSPH1, RSRP1, RTN4RL1, RUFY3, RWDD4, RXRG, RYR1, RYR3, S100A1, SAAL1, SALL4, SAMD3, SAMD4B, SAP30, SAR1A, SARDH, SAXO1, SAXO6, SBSPON, SCAF4, SCAND1, SCAPER, SCARF1, SCARF2, SCMH1, SCN8A, SCO1, SCRN2, SCRN3, SCT, SDE2, SDF2, SEC14L4, SEC22A, SEC23IP, SEL1L, SELENOT, SEMA5A, SENP5, SERAC1, SERGEF, SERPINB6, SERPINF1, SERPINF2, SERTAD3, SERTAD4, SETD9, SEZ6, SEZ6L, SFTA2, SFTPA1, SFTPD, SGCD, SGCG, SGTA, SH2D1B, SH2D4B, SHC2, SHC3, SHISA3, SHMT1, SHTN1, SIAE, SIAH1, SIGLEC10, SIGLEC12, SIGLEC6, SIGMAR1, SIMC1, SIPA1L1, SIRAL2, SKIC2, SLAMF1, SLC10A4, SLC12A8, SLC15A4, SLC16A14, SLC19A1, SLC20A2, SLC22A16, SLC24A4, SLC25A1, SLC26A1, SLC26A4, SLC2A14, SLC2A8, SLC33A1, SLC33A2, SLC34A3, SLC35D1, SLC35D4, SLC35F5, SLC35H1, SLC36A1, SLC37A1, SLC37A3, SLC38A11, SLC39A10, SLC39A13, SLC40A1, SLC41A3, SLC44A3, SLC46A3, SLC4A1, SLC4A10, SLC4A4, SLC4A9, SLC51A, SLC52A3, SLC5A10, SLC5A2, SLC5A5, SLC5A9, SLC60A2, SLC67A1, SLC6A3, SLCO1A2, SLCO1C1, SLFN11, SLFN12, SLFN12L, SLIT3, SLU7, SLX9, SMARCAL1, SMC6, SMDT1, SMG1, SMIM19, SMNDC1, SMPD1, SMPD3, SMU1, SMUG1, SNAP25, SNAP29, SNIP1, SNN, SNRNP48, SNRPF, SNX16, SNX25, SORCS1, SORCS2, SORD, SOX10, SPACDR, SPAG5, SPAG7, SPAST, SPATA13, SPATA20, SPATA33, SPATC1L, SPC25, SPEG, SPG21, SPHK1, SPIN1, SPMIP2, SPMIP6, SPMIP8, SPNS2, SPON2, SPOUT1, SPPL2A, SPSB2, SPTBN1, SPTBN4, SPTBN5, SPTLC3, SPTSSA, SQLE, SRD5A1, SRD5A3, SREBF1, SRGAP3, SRSF1, SSC5D, SSH3, SSRP1, SSUH2, ST18, ST6GALNAC5, STAB2, STAM, STMN3, STON2, STRN4, STUB1, STUM, STX2, STYK1, STYXL1, SUCLA2, SULT1A2, SURF1, SUSD3, SVBP, SYT3, SYTL2, TAB1, TADA2A, TAF10, TAFA5, TAL1, TAP1, TAPBPL, TAPT1, TARBP1, TBC1D1, TBC1D7, TBC1D8, TBPL1, TCF25, TCF7, TCN2, TCTN1, TCTN2, TDRD10, TDRKH, TECR, TEX2, TEX261, TEX264, TEX30, TFCP2L1, TG, TGM1, THEM6, THUMPD2, TIAM2, TICAM2, TIMP2, TIMP4, TIPE3, TJP2, TLE5, TM4SF19, TM9SF2, TMA7, TMC4, TMED2, TMEFF2, TMEM102, TMEM131L, TMEM132D, TMEM138, TMEM141, TMEM150B, TMEM176A, TMEM176B, TMEM183A, TMEM252, TMEM273, TMEM38A, TMEM41A, TMEM50B, TMEM61, TMEM86A, TMEM8B, TMEM97, TMF1, TMOD4, TMPRSS13, TMTC2, TMX2, TNFRSF10D, TNIK, TNIP3, TNK2, TNNI2, TONSL, TOP1MT, TOP2A, TOPBP1, TP53BP2, TPD52L2, TPO, TPP2, TPRN, TPSAB1, TPSD1, TPSG1, TRA2A, TRABD, TRAP1, TRAPPC2L, TREML4, TRERF1, TRIM10, TRIM47, TRIM56, TRIM65, TRIOBP, TRIP13, TRIP4, TRIT1, TRMO, TRMT44, TRMT61B, TRPC1, TRPC4AP, TRPM5, TRPM6, TSEN2, TSFM, TSHR, TSN, TSPAN11, TSPAN12, TSPAN15, TSPO, TSR1, TTC12, TTC38, TTC4, TTL, TTLL1, TTLL7, TTYH1, TTYH2, TUBA1A, TUBGCP4, TUBGCP6, TUFM, TULP1, TVP23B, TWIST1, TWSG1, TYK2, TYMS, TYROBP, TYRP1, TYW1B, U2AF1L4, UBE2G1, UBE2M, UBE2S, UBE3B, UBL7, UBP1, UFM1, UGGT1, ULK3, ULK4, UMODL1, UNC5A, UPK3BL1, UPP1, UQCC1, USP22, USP44, UVRAG, VAMP5, VAMP8, VANGL2, VASH1, VAT1L, VDR, VEGFB, VEZT, VIPR2, VIRMA, VIT, VPS33A, VPS36, VPS39, WARS1, WASF3, WASHC4, WBP4, WDPCP, WDR11, WDR18, WDR25, WDR45B, WDR81, WDR93, WDSUB1, WFS1, WHRN, WNT2B, WNT3A, WRAP73, WRN, WRNIP1, WSCD2, WWC1, XAB2, XKR9, XPO5, XRN1, YDJC, YEATS2, YIF1A, YJU2, YWHAG, YWHAH, YWHAQ, YY1, ZBED8L, ZBTB18, ZBTB25, ZBTB40, ZBTB7A, ZC3H18, ZC3H3, ZC3HC1, ZCCHC4, ZDBF2, ZDHHC11, ZDHHC12, ZDHHC16, ZDHHC21, ZDHHC4, ZFAND6, ZFHX3, ZFP1, ZFP69, ZFPM1, ZFYVE16, ZKSCAN3, ZMYM5, ZNF132, ZNF177, ZNF180, ZNF211, ZNF219, ZNF236, ZNF250, ZNF253, ZNF276, ZNF281, ZNF302, ZNF304, ZNF341, ZNF354B, ZNF354C, ZNF385D, ZNF391, ZNF395, ZNF423, ZNF436, ZNF441, ZNF460, ZNF468, ZNF491, ZNF532, ZNF575, ZNF606, ZNF611, ZNF649, ZNF670, ZNF671, ZNF676, ZNF747, ZNF763, ZNF79, ZNF808, ZNF83, ZNF85, ZNF860, ZNF880, ZNF90, ZNF93, ZP3, ZSCAN29, ZSCAN5A, ZYG11B
Column: 12864_2022_8405_MOESM6_ESM.xlsx-Table_S10-Unnamed_9

Paper: PMC8915503 (part 1 of 2)
